Paper: PMC6561784
Source: Rummagene, which extracts columns of genes from supplementary tables. Genes are given as human symbols even where the study used another organism, and not in the table's order.

Column: v1.xml-Table_1-DUB
Genes (15): BAP1, BRCC3, OTUB1, OTUB2, OTUD4, PSMD14, UCHL5, USP1, USP11, USP24, USP34, USP4, USP45, USP47, USP7
